Paper: PMC7316754
Source: Rummagene, which extracts columns of genes from supplementary tables. Genes are given as human symbols even where the study used another organism, and not in the table's order.

Column: 42003_2020_1051_MOESM7_ESM.xlsx-VEP-Unnamed_10; 42003_2020_1051_MOESM7_ESM.xlsx-VEP-Unnamed_11
Caption: Supplementary Data 6
Genes (22): MST1, RPRD2, RBM6, CDHR4, FOXP2, TARS2, AMIGO3, ECM1, BSN, INKA1, EXD3, MRPS21, SLC39A8, UBA7, PRPF3, CAMKV, APEH, GMPPB, IP6K1, TRAIP, RNF123, GDF5

Column: 42003_2020_1051_MOESM8_ESM.xlsx-Passed_both_SMR_and_HEIDI-Unnamed_5
Caption: followed by the Heterogeneity in Dependent Instruments (HEIDI) test are given in Supplementary Data **7**  Supplementary Data 7
Genes (6): RBM6, UQCC1, GDF5, MRPS21, RNF123, INKA1

Column: 42003_2020_1051_MOESM8_ESM.xlsx-Results_all-Unnamed_4
Caption: followed by the Heterogeneity in Dependent Instruments (HEIDI) test are given in Supplementary Data **7**  Supplementary Data 7
Genes (257): MMP24OS, GPX1, ITCH, RABL6, C8G, MMP24, GDF5, TCTA, GPSM1, GNAI2, LCN10, CAMKV, MCL1, EDF1, CISH, AGPAT2, MYH7B, HYAL3, PNPLA7, EXD3, SF3B4, UAP1L1, SLC38A3, QSOX2, CARD9, MST1R, ENTR1, FUT7, IMPDH2, RBM6, MDFIC, MYL9, PI4KB, SLC9B2, ENTPD2, ZMYND19, SPAG4, CDC42SE1, SHISA5, SLC9B1, ARIH2, ANXA9, ROMO1, INPP5E, RASSF1, POGZ, IFRD2, EIF6, MANBA, CCDC71, CGN, UBE2D3, CIMIP7, RHOA, APEH, TMEM115, LSMEM2, TOR4A, SLC39A8, GNAT1, FOXP2, H3C13, MAP1LC3A, TMEM210, RNF123, LRRC26, CNBD2, GSS, UQCRC1, GRIN1, SV2A, ENSA, DAG1, RBM12, TREX1, CLIC3, PHPT1, SNX27, GGT7, SEMA6C, PIGU, ANP32E, RBM5, DLGAP4, H2BC18, RAB5IF, PHF20, PLEKHO1, TGIF2, CACNA2D2, GABPB2, EDEM2, SSNA1, IP6K1, H2AC18, ZNF687, CDHR4, AHCY, NOXA1, TPRN, SNAPC4, DYNLRB1, H2AC21, PPP1R3A, RBM39, GOLPH3L, MAN1B1, CTSK, VPS72, LCN12, ERGIC3, UCN2, APH1A, FBXW5, CPNE1, LAMB2, C1orf56, ZMYND10, RNF208, ACSS2, LCNL1, NSMF, MTMR11, CIART, IP6K2, USP19, LCN8, PRKAR2A, MLLT11, TMEM141, ADAMTSL4, AJM1, AAR2, SLC26A6, EHMT1, RPRD2, TUSC2, ARRDC1, SACK1C, TIPE2, SEMA3B, PAXX, RNF224, DNLZ, DPP7, QRICH1, LCN6, NFKB1, ECM1, H3-7, TRAIP, STPG3, VPS45, CCDC183, NRARP, UBA7, NPRL2, C1orf54, TUFT1, ARNT, SLA2, NDOR1, SETDB1, SCNM1, SEC16A, BSN, C3orf18, TMEM89, TRAF2, IHO1, BANK1, NELFB, PMPCA, LHX3, EPB41L1, CTSS, H2AC19, CENPE, NDUFAF3, NOTCH1, CELSR3, CYB561D2, SLC25A20, PROCR, DPH7, FCGR1A, TMEM203, CISD2, SCAND1, LYSMD1, PTGDS, RUMY3, C20orf173, H2BC21, DIPK1B, KLHDC8B, INKA1, CEP250, DOCK3, MRPL41, RFX5, CA14, UQCC1, MAMDC4, TRPC4AP, SLC34A3, ANAPC2, LCN15, HEMK1, TMOD4, NFS1, OTUD7B, PPP3CA, ABCA2, H2AC20, BDH2, CERS2, MAPKAPK3, USP4, CIMIP2A, PSMB4, SAPCD2, HYAL1, ENTPD8, NICN1, SELENBP1, CYSRT1, TARS2, C3orf62, TUBB4B, DALRD3, MRPS21, GMPPB, MINDY1, PIP5K1A, HYAL2, ASIP, COL7A1, CACNA1B, NCKIPSD, NPDC1, PRPF3, NCOA6, PRUNE1, MST1, BOLA1, TP53INP2, PFKFB4, MON1A, PSMD4, SEMA3F, P4HTM, WDR6, HORMAD1, BNIPL, AMT, EGFL7

Column: 42003_2020_1051_MOESM9_ESM.xlsx-GIP1_GENES_1e-5-Unnamed_4
Caption: Supplementary Data 8
Genes (740): SOX5, PRKAR2A, LRP11, PLCL1, ABHD14A, GINM1, SOCS4, ERBB3, TMEM132D, GRM8, PSD, SLC2A2, VIRMA, PCDH17, QRICH1, DARS2, C1orf87, COQ10B, TEX29, TAFA1, RHBDL1, BMAL1, PHLPP2, LSMEM2, CDH6, BAG4, DCAF1, CCDC33, ABHD14B, LRATD2, FCGRT, NUDT12, ROBO2, TBC1D24, AMT, WRAP53, ARIH2, MIPOL1, OLFM4, BPTF, CSF3R, SMARCC1, ODF1, KCNG1, GAK, DGKZ, JMJD8, QTRT1, CHST4, RBM6, ZNF276, ACVRL1, GRM2, FASTKD5, GIPC2, MPP2, IQCF2, FHL2, BNC2, ST6GAL2, PRKD1, EFNB2, CCDC97, DAG1, BSN, MAPKAPK3, FUBP1, GALNS, PIK3R1, PIK3C2A, FZD10, JAKMIP3, RC3H1, GBF1, SRA1, EBLN2, OLR1, DHX30, MLXIP, GPR27, SETBP1, ABCB9, UVSSA, ANXA1, MACF1, CRTAC1, UBL7, WDHD1, ENSA, HIVEP3, FAM13C, JRK, LSAMP, TNRC18, CADPS2, SLC24A3, RERG, RPL10L, RBM5, AFF3, EHBP1, MIGA1, CSTPP1, ZNF23, OTX1, TMEM175, NR3C2, DDX20, ZDHHC3, NEIL1, CYB561D2, OLFM1, SLC35G2, ADGRL3, FIZ1, MAML3, ADGRB2, REEP3, CNBD1, SPATA33, GCH1, DCAKD, NOXRED1, KCNK16, POLR3D, IMP3, ADRM1, PLPPR3, FOXP2, CUEDC2, RRP9, ACADL, CA10, CCNG1, IKZF4, BCL11A, HACE1, HAPLN4, CYP2W1, KCNQ1, SEC24C, ZZZ3, IK, NMT1, KLHDC8B, USP4, CFAP97D1, KLF7, CADM1, LIN7C, GPER1, DRC4, TARS2, TSHZ2, PPY, TMUB2, MPI, GRIA1, STUB1, LHCGR, ST8SIA1, MAPK1IP1L, GOLGA2, MSI2, GAD1, SLC6A15, GABRA6, ZCCHC4, HSPE1, DCBLD1, MAN2C1, SLBP, IST1, CILP2, MUS81, COL7A1, LCORL, USP33, GPR146, ARRDC4, ADAM12, NDUFA2, SLC38A3, ZNF423, NPC1L1, DND1, PDE1C, BORCS8, MRPL34, WDPCP, DLG1, PRC1, OSBPL2, NSD3, DDB2, FBXL4, LAMB2, SLC25A21, COL16A1, NRSN1, RBMS1, SP5, DEF8, GPR62, COX19, TMEM52B, BLTP1, ASXL3, INKA1, CDH13, TRAIP, SKIDA1, IL21, EFEMP2, HTR1A, SF3B1, RAB40C, RAD54L2, G6PC3, MX2, MKRN1, GPR4, CCSER2, LSM12, HSD17B12, EOMES, ZBTB46, RCCD1, SLC25A20, MRPS14, PLPP5, VPS33B, IQCF5, TANC1, TRPC7, DDHD2, SOX11, SYT16, SORCS3, FBXL16, RBFOX1, MPHOSPH9, DISP3, POU6F2, CALN1, DCAF16, STOML1, FAF1, GOPC, BABAM1, SLC35A4, NUMB, OASL, ANKHD1, PPP1R13B, CFL1, KCNH2, BOLL, EML2, ATXN7L2, RAET1E, CTSW, FRK, POMK, C3orf62, ZNF19, RPS11, TLE3, AK5, MDH1, DGCR8, CDHR3, TP53, BBX, DPF3, TEX2, MOB4, ARHGAP1, FOXA1, UNC5A, MARVELD3, PACSIN3, ARFGAP2, HEATR4, HARS1, HNF1A, SIN3A, SNRK, B3GALT1, DNAH2, RFTN2, DPEP1, MSLN, RHOT2, ATXN1L, CACNA2D2, KCNC2, NEXN, EXD3, TANGO2, DPYSL4, NR2C2AP, IQCF3, CHMP1A, SBNO1, RNF170, NDUFAF3, ADAMTS7, NOP14, ANO10, UMAD1, FBXL15, TM6SF2, LETM2, SWI5, KANSL1L, GRK4, SLC25A13, KDELR2, RILPL2, CD14, APH1A, IHO1, LAMA5, FBXO34, SFRP2, DMRTA2, DNM2, AHSA1, NOLC1, NAGS, HSPD1, SPIRE2, AHCTF1, LPAR2, SBSPON, PHF2, ACVR2A, SGIP1, PRKCZ, PPCDC, PIK3C3, WDR55, PITPNM2, RPE, FAM219B, ARC, GATA4, CSMD1, TMEM101, FIBP, ADARB2, SPHKAP, PTPN9, TTLL7, POFUT4, APC, NOL4L, SPATS2L, SCAMP2, COL10A1, CLK3, CCDC85B, PSMA5, CXXC5, MCRIP2, CAMK2B, TMEM115, ADGRB1, ZBTB37, VAT1L, MSL2, MPP3, URB2, NTM, USHBP1, FAM53A, TSNARE1, PCDH9, KIF3B, CDH11, CPLX1, PCDH15, MON1B, PTPRN2, IL20RB, CDK10, CHD7, NCKIPSD, COMMD4, SNUPN, CYB561D1, MYH7B, TSKU, SLC4A9, INKA2, ANKLE1, TYRP1, PLAU, PRMT2IP, RANBP1, ZFYVE21, KHDRBS3, CHRNA6, CDH15, RC3H2, COX5A, NDST2, SEMA7A, HROB, DNAJC6, GRID2, CHCHD1, NEIL2, ISLR, CYP1A2, PTPRD, ECM1, ASB16, PACRG, PLEKHA7, METTL26, RFXANK, SAMD15, SDK1, ADAD1, RNF123, ATG13, UGP2, PITX3, ITGB6, FYN, ZFAT, SNX32, THAP5, SDCCAG8, MAN1A2, ZSWIM8, PLCD3, PARP3, THEMIS, UNC79, PCMT1, CHRM4, CA14, MTRFR, JMJD1C, IFRD2, NRBF2, MVD, KATNA1, MARS2, KIAA0825, ARID3B, ERN1, CDC5L, CD300LG, TLX3, FHIP1A, DAGLB, MAU2, TRAPPC2L, KCNH7, FANCA, ELOVL3, CKAP5, F2, KCNN2, NUP43, KLF6, PLK2, POFUT1, PRKN, P4HTM, SYPL2, ANAPC4, DPYD, IQCF1, CYP1A1, PLAGL2, POLN, MCL1, LSM1, TCF25, KLHL20, SCAMP5, PARD3, GNAI2, GABRA1, KIF6, SLC6A1, GLCCI1, EFNB3, KCNJ2, GABRB2, DUSP3, AGO2, SP4, C12orf43, HYAL2, PPP2R3A, TCF4, KCNG2, POU5F2, PCBP4, APEH, C17orf58, KNDC1, PTBP1, TRMT2A, ZNF408, C8orf34, TENM2, IMPDH2, MON1A, SPATA2L, BLID, CAMKV, IQCF6, LNPK, DLGAP5, SLC39A8, VPS9D1, CTDP1, ASNS, TACC3, NFKB2, ZIC5, ERBB4, TGM4, TMTC2, JAKMIP2, RAP1GAP2, NOVA1, IGSF9B, CPS1, TMCO6, RASSF1, FHIP2B, IRF2BPL, RPP25, LATS1, DNAJC1, NKX1-1, CDH8, CIART, WDR6, GATAD2A, RABGAP1L, AOC1, LRP4, AMBRA1, ARB2A, DBNDD1, UBA7, SLC26A9, SLC44A2, ANO8, CSMD3, EDC3, WDR90, ZNF101, CISH, ANP32E, CSPG5, NUCB2, NCAN, WDR24, ASXL1, C3orf18, STAG1, PRDM16, C1orf54, DSC3, PYY, PTK2, PAPLN, PRDM5, DCC, NUDCD3, TBC1D28, SUOX, MANF, EXOSC7, PHYHIP, GPC5, STRBP, IL2, MLLT10, TMEM129, CELSR3, ZNF524, DIAPH3, GMIP, BMP8A, MAD1L1, NRG3, QARS1, GNAQ, CADM2, NCAPG, TERF1, ANO4, NT5DC1, HGSNAT, SEMA3B, KCND3, PPRC1, ACSF3, PIGQ, OPA3, PHF21A, TAT, EVPLL, ZDHHC8, GNAT1, ATXN7L3, GABRG1, HDAC5, ILF3, UBOX5, TEX264, CAMK1D, EIF4E3, C16orf82, SEMA3F, CIZ1, SORT1, CDKN2C, GSS, LRFN5, LAMA2, SLC26A6, HARS2, ATP13A1, MYL1, RAC1, COL11A1, AP1G1, ADAMTSL4, ADGRA1, MAP2K6, UTRN, ANKRD44, HR, TAC1, CHRNB3, SERPINC1, RHOA, TCTA, TM9SF4, MST1R, CACNA2D3, CTNNA2, BANK1, FAM120AOS, LANCL1, ZMYND10, NCAM1, HARBI1, NRXN1, CENPL, RABGAP1, EDEM2, LGALS3, DOCK3, NCK1, CELF4, ARSA, SLIT2, ASTN2, GPR52, HOOK3, ZMAT2, VPS54, RCN3, DNM1, ATG14, FAM120A, CDKAL1, DALRD3, NICN1, UQCRC1, XKR6, ZBTB20, TAF1B, HDAC9, RPRD2, CHLSN, PML, NAA80, ZBTB26, IP6K2, ASPNAT, RASGEF1B, SASH1, CREB3L1, TSSK6, STRA6, THAP1, PCCB, FAM241A, USP19, CAMK2G, PTP4A3, CRIM1, KMT5A, DNAJB4, MAP4, MAEA, ZBTB6, LDB1, TUSC2, PBX4, COX8C, DDA1, MAGI2, ZNF821, HIP1, WFIKKN1, UNC80, SUGP1, CACYBP, PRR16, FNTA, VIPAS39, BTBD7, DAAM2, GRM3, ABHD8, STK32C, PRDM7, TRPC4AP, SOX6, IQSEC3, GATB, PRPF3, DAB1, APOB, HEMK1

Column: 42003_2020_1051_MOESM9_ESM.xlsx-GIP1_GENES_1e-5-Unnamed_5
Caption: Supplementary Data 8
Genes (738): CSMD3, DMRTA2, EHBP1, ZMYND10, PAPLN, CDC5L, GSS, STUB1, CNBD1, LRP11, FZD10, EXOSC7, PLCD3, COMMD4, PCCB, LHCGR, AHCTF1, CDH11, MRPS14, LCORL, ATG13, JRK, NTM, RNF170, SAMD15, TENM2, CHCHD1, QRICH1, TYRP1, CCSER2, NUP43, BBX, MAD1L1, TMUB2, ILF3, ARHGAP1, PRMT2IP, NOLC1, EDEM2, SLIT2, MANF, MAP2K6, MAN1A2, RHBDL1, DIAPH3, DCAF1, NRG3, STRBP, MRPL34, BLID, HARS1, ODF1, BPTF, AMBRA1, FASTKD5, PCDH9, DCAF16, FOXP2, PIGQ, GATA4, SERPINC1, DCBLD1, DGKZ, SORCS3, CPLX1, UGP2, FOXA1, MPHOSPH9, ATXN7L3, GBF1, KCNC2, ST6GAL2, KLF6, COL7A1, CKAP5, HROB, LATS1, CDH8, LPAR2, NT5DC1, TMTC2, ANKRD44, VAT1L, PITPNM2, MYL1, PRPF3, NCAPG, CA10, TCF25, ZFYVE21, APOB, GABRA1, PIK3C2A, DNM1, NR3C2, LANCL1, BCL11A, FAF1, INKA1, PDE1C, ZIC5, ZMAT2, LRATD2, IFRD2, ANO10, SEMA7A, ARRDC4, RRP9, NCAN, ADARB2, DAAM2, ADAM12, TEX2, KCNK16, SKIDA1, SLC39A8, BMP8A, SF3B1, GPC5, MTRFR, IQSEC3, HARS2, OLR1, IGSF9B, JMJD1C, FBXL15, DACH1, KHDRBS3, APC, LETM2, PSMA5, CFL1, PTPRD, ATXN1L, TMEM101, IMPDH2, ARIH2, GABRB2, CELSR3, TMEM52B, GOLGA2, MLXIP, CAMKV, NRXN1, KCNH7, POFUT4, PRDM16, DAG1, PLAGL2, ZBTB37, AMT, TNRC18, CD300LG, IQCF6, APEH, PIK3R1, PHLPP2, RC3H1, MCRIP2, P4HTM, RPS11, OASL, RPE, ABHD14A, SLC25A20, IHO1, IQCF2, LIN7C, EOMES, LDB1, LAMB2, C16orf82, NCK1, C1orf54, AP1G1, RBM6, DISP3, ST8SIA1, GRK4, ASPNAT, CAMK1D, RCCD1, KIAA0825, CADPS2, COX8C, FRK, KANSL1L, PLK2, JAKMIP3, ISLR, MOB4, MUS81, CCNG1, GCH1, ZNF276, PARP3, HAPLN4, PARD3, WDHD1, RILPL2, CHD7, PTPRN2, ZNF423, JAKMIP2, GMIP, COL10A1, CYB561D2, GABRG1, ATG14, OTX1, ADGRB2, TAFA1, GATB, FIBP, PACSIN3, NUDCD3, MAGI2, SEMA3F, GABRA6, VIPAS39, HSD17B12, CCDC85B, MVD, CCDC33, RPL10L, TLX3, NFKB2, CPS1, ZNF101, PSD, NEIL2, DCC, DAGLB, SOX6, ECM1, KCNN2, TARS2, DDX20, CYP1A2, SPATA2L, STK32C, SLC2A2, LAMA2, KIF6, EML2, EIF4E3, PCMT1, CSPG5, C12orf43, CYP1A1, ANAPC4, C17orf58, GPR4, RANBP1, PTP4A3, ANKHD1, SYT16, CHRM4, QTRT1, ARID3B, ENSA, EVPLL, ASXL1, KCND3, USP33, TRPC7, DNAH2, UQCRC1, ADAMTS7, KIF3B, TLE3, RASSF1, TAT, IKZF4, PLCL1, SLC26A6, PYY, DLG1, C3orf62, NEXN, SLC44A2, AK5, BNC2, VIRMA, GRIA1, CDH6, CTDP1, NKX1-1, MPP3, CREB3L1, PLPP5, DHX30, COQ10B, ADGRL3, ACVRL1, DRC4, GIPC2, DNAJB4, KNDC1, DSC3, NOVA1, VPS33B, SORT1, TAC1, KCNQ1, MAP4, KATNA1, ABCB9, CDKAL1, DOCK3, CUEDC2, PPP1R13B, ASXL3, PHF21A, MAU2, POLR3D, FAM120AOS, GOPC, ARC, ANO8, NDUFA2, NMT1, CDKN2C, SCAMP2, TGM4, HYAL2, NUMB, GPR146, MSLN, TRPC4AP, BLTP1, NCKIPSD, ZNF23, ABHD14B, PLAU, OLFM4, GNAQ, PBX4, WRAP53, CIART, WDR6, PRKCZ, ADGRB1, GNAT1, THEMIS, SETBP1, SPON1, TCF4, PHF2, CAMK2B, MAPK1IP1L, IL2, SPIRE2, ZSWIM8, F2, USP19, ANKLE1, POLN, CD14, SNRK, RABGAP1, REEP3, UNC79, ZBTB26, RAD54L2, NEIL1, SEMA3B, ZDHHC8, ZNF821, ERBB4, ARSA, ABHD8, DPYD, BTBD7, MPI, CFAP97D1, MSI2, ZZZ3, LSMEM2, ATXN7L2, RAB40C, CHRNB3, NDUFAF3, POU6F2, CACNA2D3, FBXL16, CSTPP1, THAP1, FHIP1A, LSM12, WDR24, MON1A, PRKN, BAG4, NOP14, INKA2, GRM2, HGSNAT, RAET1E, RBMS1, NPC1L1, IQCF5, DCAKD, VPS54, DEF8, COX5A, ZNF19, TMEM115, SLC25A21, SUOX, SP4, ZNF408, DPEP1, STOML1, HARBI1, EBLN2, NOL4L, CA14, ROBO2, TSKU, LRFN5, RASGEF1B, ZDHHC3, USHBP1, PRDM5, PCDH15, CENPL, PRKD1, MCL1, RHOA, SDCCAG8, MAPKAPK3, B3GALT1, CTSW, GINM1, MACF1, PPCDC, SP5, FUBP1, THAP5, KCNH2, GPR52, IK, MIPOL1, ZFAT, FBXO34, HNF1A, ADAMTSL4, HDAC5, TP53, LSM1, DNAJC6, TSNARE1, COL16A1, RFXANK, MARS2, IRF2BPL, DALRD3, GLCCI1, KMT5A, UNC80, SFRP2, LAMA5, NCAM1, URB2, CDH13, GRM8, NUDT18, UBOX5, SOCS4, OLFM1, FCGRT, JMJD8, SMARCC1, BSN, GPR62, DDHD2, OPA3, LGALS3, PRKAR2A, TM6SF2, IMP3, SNX32, ANP32E, WDR55, NOXRED1, SLC4A9, XKR6, SLBP, SPHKAP, EFEMP2, PPP2R3A, APH1A, PPY, DNM2, POU5F2, AHSA1, SYPL2, TTLL7, RCN3, PRR16, PTPN9, NUDT12, CELF4, HIVEP3, SASH1, NRBF2, EFNB3, MARVELD3, CAMK2G, SIN3A, TANC1, RBFOX1, ZBTB46, RNF123, PML, ANO4, KLF7, BANK1, TMCO6, UVSSA, HEATR4, ANXA1, COL11A1, HR, HIP1, TSSK6, PITX3, PACRG, SNUPN, SBSPON, TCTA, UBL7, TRMT2A, GRID2, SGIP1, TMEM129, PLEKHA7, PRC1, TMEM132D, FAM241A, FANCA, LSAMP, ACSF3, NUCB2, GRM3, SWI5, MAN2C1, IQCF3, TRAPPC2L, DARS2, LNPK, CADM2, ASNS, FHL2, SLC24A3, FHIP2B, SBNO1, IST1, GAK, CDK10, FAM13C, SEC24C, DND1, CSF3R, ASTN2, TAF1B, NR2C2AP, HSPE1, MSL2, BORCS8, CYP2W1, MX2, SPATA33, WDPCP, DDB2, SLC25A13, TUSC2, HOOK3, RBM15B, C1orf87, OSBPL2, SLC26A9, ARB2A, CYB561D1, MRPS21, RPRD2, TANGO2, DAB1, CACNA2D2, VPS9D1, SLC6A15, DGCR8, SLC35A4, ZCCHC4, GALNS, SLC35G2, PPRC1, PTBP1, CIZ1, FAM120A, NDST2, CADM1, CDHR3, EDC3, IP6K2, RFTN2, CHRNA6, DDA1, MIGA1, G6PC3, HEMK1, ERBB3, PRDM7, CDH15, UNC5A, DBNDD1, CXXC5, C3orf18, DPF3, ACADL, ZBTB20, TERF1, ELOVL3, FNTA, IQCF1, RAC1, IL20RB, KLHL20, HACE1, MST1R, CHMP1A, CHST4, KCNJ2, ZNF524, C8orf34, PCDH17, FAM219B, KDELR2, KCNG2, KLHDC8B, SPATS2L, CHLSN, ADRM1, MYH7B, MLLT10, SCAMP5, ERN1, ARFGAP2, RPP25, DUSP3, WFIKKN1, HDAC9, SLC38A3, TM9SF4, ACVR2A, BABAM1, FIZ1, STRA6, AFF3, HTR1A, MAEA, ADGRA1, PIK3C3, STAG1, PCBP4, ZBTB6, RABGAP1L, GNAI2, CRTAC1, ASB16, USP4, ATP13A1, UTRN, CRIM1, SUGP1, GATAD2A, NSD3, WDR90, BMAL1, SRA1, BOLL, SDK1, IL21, SOX5, GPER1, TBC1D28, CCDC97, FAM53A, LRP4, TBC1D24, MON1B, SLC6A1, UBA7, POFUT1, CSMD1, AGO2, TSHZ2, TRAIP, FBXL4, GPR27, GAD1, KCNG1, CTNNA2, NAGS, PHYHIP, RERG, ITGB6, TEX264, MDH1, CILP2, RAP1GAP2, DLGAP5, EXD3, TMEM175, MPP2, EFNB2, RC3H2, SOX11, COX19, ADAD1, FYN, RBM5, PTK2, TACC3, MAML3, TEX29, CACYBP, NICN1, CLK3, NRSN1, HSPD1, CISH, CALN1, DPYSL4, DNAJC1, MKRN1, RHOT2

Column: 42003_2020_1051_MOESM9_ESM.xlsx-GIP1_GENES_5e-8-Unnamed_4
Caption: Supplementary Data 8
Genes (142): ECM1, ANAPC4, C3orf62, ADGRB2, IP6K2, KLHDC8B, NDUFAF3, CIART, NEXN, CA10, SEMA3F, SLC38A3, GNAT1, PLCD3, NUMB, QTRT1, TCTA, PHF2, DNAJC1, P4HTM, USP4, MIGA1, CYP2W1, BSN, ARIH2, INKA2, TLX3, SLC25A20, VIRMA, TMEM175, INKA1, DAG1, GPR146, ILF3, KNDC1, NCKIPSD, USP19, C1orf54, CAMKV, AMT, IHO1, PRC1, DCC, ADGRA1, DDX20, DNAJB4, NCAM1, BANK1, SLC25A13, RPRD2, VPS33B, RHOA, NMT1, CPS1, APEH, SKIDA1, DPF3, SOX5, AHCTF1, GAK, RCCD1, NICN1, BMP8A, FAM219B, LAMB2, PRKAR2A, ZNF821, MARVELD3, BPTF, TRAIP, SLC39A8, MPI, SORCS3, COX5A, QRICH1, PRPF3, PAPLN, TNRC18, ZCCHC4, WDR6, SETBP1, ZZZ3, DCAKD, IMPDH2, RBM5, OLFM4, UBA7, PHLPP2, SLC44A2, RNF123, RPP25, GRM3, SCAMP5, CHLSN, EXD3, COX19, GABRB2, SDCCAG8, TAT, DALRD3, FAM120A, MST1R, RBM6, SOX11, HEATR4, COL16A1, CDH6, AK5, PTPRD, MAML3, ASNS, FOXP2, DPYD, MON1A, ARRDC4, LANCL1, LAMA2, CPLX1, FAM120AOS, KCND3, SCAMP2, IST1, AP1G1, BNC2, SPHKAP, BBX, SLC24A3, PPCDC, PTP4A3, TARS2, TRPC7, ATXN1L, USP33, FUBP1, QARS1, C17orf58, GPER1, MLLT10, GIPC2, DNM2, MACF1, TCF4

Column: 42003_2020_1051_MOESM9_ESM.xlsx-GIP1_GENES_5e-8-Unnamed_5
Caption: Supplementary Data 8
Genes (142): DAG1, IHO1, ZCCHC4, P4HTM, MST1R, SLC38A3, INKA2, FUBP1, NEXN, ARIH2, MACF1, NDUFAF3, ANAPC4, SLC39A8, COL16A1, TAT, DALRD3, COX5A, NICN1, KNDC1, INKA1, BNC2, CIART, KLHDC8B, MLLT10, CPS1, GRM3, NMT1, MARVELD3, DCC, RPRD2, CDH6, AP1G1, SCAMP5, ADGRA1, PHF2, TRAIP, CYP2W1, GIPC2, RBM5, TMEM175, SOX5, NUMB, BPTF, IMPDH2, TCF4, CAMKV, LANCL1, TRPC7, AHCTF1, PLCD3, IP6K2, FOXP2, DPF3, SKIDA1, TARS2, ZNF821, UBA7, DPYD, VIRMA, SETBP1, C3orf62, GPER1, GPR146, DDX20, MAML3, C17orf58, VPS33B, SOX11, LAMA2, PHLPP2, AMT, ILF3, BMP8A, RHOA, BANK1, OLFM4, USP19, PTP4A3, GAK, HEATR4, PAPLN, SLC44A2, DNM2, IST1, GNAT1, ASNS, QRICH1, WDR6, BBX, AK5, PRKAR2A, MRPS21, ARRDC4, ATXN1L, PRC1, SEMA3F, RCCD1, FAM120A, ECM1, TLX3, ZZZ3, PTPRD, CPLX1, DNAJC1, NCAM1, DNAJB4, USP33, CHLSN, BSN, SORCS3, FAM120AOS, APEH, USP4, RBM6, RNF123, SDCCAG8, MON1A, C1orf54, QTRT1, TCTA, FAM219B, NCKIPSD, SLC25A13, EXD3, ADGRB2, SCAMP2, PRPF3, DCAKD, SLC25A20, SPHKAP, TNRC18, COX19, KCND3, GABRB2, SLC24A3, RPP25, MIGA1, LAMB2, MPI, PPCDC, CA10

Column: 42003_2020_1051_MOESM4_ESM.xlsx-GWAS_results-Unnamed_1; 42003_2020_Article_1051.nxml--Nearest_gene
Caption: loci (five associated with GIP1 and one with GIP2) were replicated at P < 5.6e-0**3**  Supplementary Data 3
Genes (9): AMIGO3, GPX7, ECM1, EXD3, FOXP2, WWP2, SLC39A8, GDF5, FAF2

Column: 42003_2020_Article_1051.nxml--Lead_SNP
Caption: Summary of gene prioritization: a summary list of prioritized genes is presented in Table **2**  Summary of gene prioritizationGDF5AMIGO3SLC39A8ECM1MIR7114FOXP2
Genes (8): INKA1, NOXA1, RNF123, RBM6, BSN, GRIN1, NSMF, UBA7

Column: 42003_2020_Article_1051.nxml--Prioritized_gene
Caption: Summary of gene prioritization: a summary list of prioritized genes is presented in Table **2**  Summary of gene prioritizationGDF5AMIGO3SLC39A8ECM1MIR7114FOXP2
Genes (5): FOXP2, GDF5, ECM1, AMIGO3, SLC39A8
